Paper: PMC12337709 (part 4 of 9)
Gene lists read by software from the paper's tables and supplementary files (Rummagene). Names were converted to human gene symbols, whatever the organism studied; row order is not kept.

Column: mmc2.xlsx-Cluster_10-Unnamed_1
Genes (1333): AARS1, ABCE1, ABHD17A, ACAD9, ACADL, ACAT1, ACAT2, ACBD3, ACP1, ACTL6A, ACTR6, ADRM1, AGPAT5, AHSA1, AIFM1, AIMP1, AK1, AK2, AKAP1, ALDH18A1, ALDH3A2, ALG12, ALG2, ALG5, ALYREF, ANKRD12, ANKRD22, ANKRD28, ANKRD61, ANP32A, ANP32B, ANP32E, AP1S1, AP3S1, API5, APOO, ARCN1, ARF1, ARFGAP1, ARFGAP3, ARFGEF3, ARHGAP11B, ARHGAP39, ARID3A, ARL1, ASB5, ASF1A, ASNS, ASPM, ATAD3A, ATF4, ATIC, ATP1B3, ATP5F1B, ATP5F1C, ATP5F1D, ATP5F1E, ATP5MC1, ATP5MC3, ATP5ME, ATP5MF, ATP5MG, ATP5MJ, ATP5MK, ATP5PB, ATP5PD, ATP5PF, ATP5PO, ATXN3, AUP1, AURKA, B3GAT3, B4GALT4, B4GALT7, BAAT, BABAM1, BAK1, BARD1, BCCIP, BEND7, BET1, BHLHA15, BHLHE41, BID, BIRC5, BLOC1S1, BLVRA, BMP6, BMPR2, BMS1, BOLA3, BPNT2, BRCA1, BRCA2, BRIX1, BTAF1, BTF3, BTF3L4, BUB1, BUB1B, BUB3, BUD31, BZW1, C11orf16, C11orf58, C12orf57, C1D, C1QBP, C4orf46, C5orf15, CACYBP, CAD, CALR, CALU, CANX, CASP3, CBX3, CBX5, CCDC134, CCDC59, CCDC80, CCNA2, CCNB1, CCNB3, CCND3, CCR5, CCSAP, CCT2, CCT3, CCT4, CCT5, CCT6A, CCT7, CCT8, CD79B, CD81, CDC20, CDC45, CDC6, CDCA2, CDCA3, CDCA7L, CDK1, CDK2, CDK5RAP3, CDKN3, CDV3, CENPA, CENPE, CENPF, CENPH, CENPK, CENPN, CENPQ, CENPS, CENPW, CEP55, CETN3, CHAC1, CHAF1A, CHCHD1, CHCHD10, CHCHD2, CHCHD4, CHST6, CHTF8, CHURC1, CIAO2A, CIAO2B, CIT, CKAP2, CKAP4, CKAP5, CKS1B, CLN6, CLNS1A, CLSPN, CLTA, CMC2, CMPK1, CNBP, CNIH1, CNIH4, CNOT1, CNPY3, CNTNAP1, COA7, COMMD3, COMMD4, COPB1, COPB2, COPE, COPS2, COPS3, COPS5, COPS7A, COPS7B, COPS9, COPZ1, COQ3, COQ7, COQ9, COX4I1, COX5A, COX5B, COX6A1, COX6C, COX7A2, COX7A2L, COX7B, COX7C, COXFA4, CPEB3, CREB3L2, CRELD2, CRIP1, CTPS1, CWC15, CYB5B, CYCS, CYTIP, DAD1, DAP, DAP3, DBI, DCAF13, DCK, DCLK2, DCUN1D5, DDA1, DDOST, DDRGK1, DDX18, DDX19B, DDX24, DDX27, DECR1, DEK, DENND5B, DENR, DEPDC1, DERL1, DERL3, DGKD, DIAPH3, DKC1, DLGAP5, DNA2, DNAJA3, DNAJB11, DNAJB9, DNAJC1, DNAJC10, DNAJC15, DNAJC18, DNAJC19, DNAJC2, DNAJC25, DNAJC3, DNAJC8, DNAJC9, DNTTIP1, DOHH, DPAGT1, DPM1, DPM2, DPY30, DRAP1, DRG1, DRG2, DSCC1, DST, DUS1L, DUSP12, DUSP5, DUT, DYNLL2, DYNLRB1, E2F5, EAF2, EBAG9, EBNA1BP2, ECHDC3, ECHS1, ECT2, EDAR, EDEM1, EDEM2, EDEM3, EDF1, EEF1A1, EEF1B2, EEF1D, EEF1E1, EEF1G, EEF2, EGR1, EI24, EIF1, EIF1AX, EIF1B, EIF2A, EIF2AK3, EIF2AK4, EIF2B2, EIF2D, EIF2S1, EIF2S2, EIF2S3, EIF3B, EIF3D, EIF3F, EIF3G, EIF3I, EIF3J, EIF3K, EIF3L, EIF3M, EIF4A3, EIF4E, EIF4EBP1, EIF4G1, EIF4H, EIF5A2, EIF5B, EIF6, ELL, ELOA, ELOB, ELOF1, EMC3, EMC6, EMC7, EMG1, ENY2, EPRS1, ERCC6L, ERGIC1, ERGIC2, ERGIC3, ERH, ERLEC1, ERN2, ERO1A, ERP29, ERP44, ESF1, ESYT1, ETFA, EXOSC1, EXOSC7, EXOSC8, EZR, FAHD2A, FAM114A1, FAM133B, FAM162A, FAM174C, FAM222B, FAM32A, FAM3C, FANCD2, FANCL, FARSA, FARSB, FBXO39, FBXO5, FDPS, FEN1, FICD, FKBP11, FKBP14, FKBP1A, FKBP3, FKBP7, FMC1, FNTB, FOXM1, FUCA1, FZR1, G2E3, G6PC3, GABRR2, GADD45GIP1, GAPDH, GAR1, GARS1, GATAD1, GATC, GCSH, GEMIN2, GEMIN5, GFPT1, GFPT2, GFUS, GHITM, GINS1, GLRX2, GLRX3, GLRX5, GLT8D1, GMNN, GMPPB, GMPS, GNL3, GNPNAT1, GOLGB1, GOLIM4, GOLM2, GOLT1B, GORASP2, GOT1, GOT2, GPATCH11, GPN3, GPR55, GPR68, GPRIN3, GPX4, GRK5, GRPEL1, GRSF1, GSPT2, GTF2A2, GTF2B, GTF2H5, GTF3C6, GTPBP4, GTSE1, GXYLT2, H2AJ, H2AX, H2AZ1, H3-3B, H3C10, HACD3, HAT1, HAUS1, HAUS6, HAX1, HDAC8, HDDC2, HDGF, HDGFL3, HDLBP, HELLS, HEMK2, HERPUD1, HIBCH, HIGD2A, HIKESHI, HINT2, HJURP, HM13, HMGB1, HMGB2, HMGB3, HMGCS1, HMGN1, HMGN4, HMGN5, HMMR, HNRNPA1, HNRNPA2B1, HNRNPAB, HNRNPH1, HNRNPH3, HNRNPK, HPF1, HSBP1, HSCB, HSD17B10, HSF2BP, HSP90B1, HSPA13, HSPA5, HSPA9, HSPD1, HSPE1, HTRA2, HYOU1, HYPK, IAH1, IARS1, IDH2, IER3IP1, IFNG, IFT20, IGLL1, IKBIP, ILF2, ILKAP, IMMP1L, IMMT, IMP4, IMPDH2, INTS13, IPO7, IRAG2, IRF4, ITPA, ITPKA, JAGN1, JAKMIP2, JCHAIN, JPT1, JUND, KARS1, KCNG2, KCNMB1, KDELR2, KDM8, KDSR, KGD4, KHDRBS1, KIF11, KIF14, KIF15, KIF18A, KIF20A, KIF20B, KIF23, KIF2C, KIF4B, KIFC1, KNL1, KNSTRN, KPNA2, LAMTOR2, LAP3, LARS1, LBR, LDHB, LEPROTL1, LMAN1L, LMAN2, LMF2, LMNB2, LRRC20, LRRC59, LRRCC1, LRRN1, LSM1, LSM12, LSM3, LSM5, LSM6, LSM7, LSM8, LTO1, LYAR, MACO1, MAD2L1, MAGOH, MAIP1, MAK16, MAL2, MAN2A1, MANF, MAPK9, MARCHF5, MCFD2, MCM3, MCM4, MCM5, MCM6, MCRS1, MCTS1, MDH1, MDH2, MDM4, MED19, MED28, MED29, MEF2B, MEF2C, METAP2, METTL23, METTL5, MGAT2, MGST3, MIA3, MICOS10, MICOS13, MIF, MIS12, MIS18A, MIS18BP1, MIX23, MKKS, MLEC, MOGS, MOSPD1, MPC1L, MPC2, MPHOSPH10, MPHOSPH6, MRPL12, MRPL13, MRPL14, MRPL15, MRPL16, MRPL17, MRPL18, MRPL19, MRPL2, MRPL20, MRPL21, MRPL23, MRPL24, MRPL27, MRPL28, MRPL3, MRPL32, MRPL33, MRPL35, MRPL36, MRPL37, MRPL39, MRPL40, MRPL41, MRPL42, MRPL44, MRPL47, MRPL48, MRPL50, MRPL51, MRPL53, MRPL54, MRPL57, MRPL58, MRPL9, MRPS10, MRPS11, MRPS12, MRPS14, MRPS15, MRPS18C, MRPS21, MRPS22, MRPS23, MRPS25, MRPS26, MRPS28, MRPS31, MRPS34, MRPS35, MRTO4, MSI2, MT-CYB, MT-ND1, MT-ND2, MT-ND4, MT-ND4L, MT-ND5, MT-ND6, MTCH2, MTFR1, MTHFD2, MTIF2, MTRFR, MXRA8, MYBBP1A, MYBL2, MYCBP, MYO3B, MZB1, MZT1, NAA10, NAA15, NAA50, NACA, NAP1L1, NARS1, NASP, NAT10, NCAPD2, NCAPD3, NCAPG, NCAPG2, NCAPH, NCAPH2, NCLN, NDC1, NDC80, NDUFA1, NDUFA10, NDUFA12, NDUFA13, NDUFA2, NDUFA5, NDUFA6, NDUFA8, NDUFAB1, NDUFB10, NDUFB2, NDUFB3, NDUFB4, NDUFB5, NDUFB6, NDUFB8, NDUFB9, NDUFC2, NDUFS2, NDUFS3, NDUFS4, NDUFS5, NDUFS6, NDUFS7, NDUFS8, NDUFV1, NDUFV2, NDUFV3, NEDD8, NEK2, NEU3, NFKBIB, NHP2, NIBAN1, NIFK, NIP7, NME2, NMRK2, NOL7, NOLC1, NOP16, NOP56, NOP58, NPM1, NPM3, NRDC, NSA2, NSD2, NSMCE3, NT5C2, NUBP1, NUCB2, NUCKS1, NUCLEOLIN, NUDCD3, NUDT1, NUDT16L1, NUDT21, NUF2, NUP37, NUP85, NUS1, NUSAP1, NUTF2, OAT, ODR4, OLA1, OPA3, ORC1, ORC3, OTUD6A, OXCT1, P4HB, PA2G4, PABIR3, PAICS, PAIP2B, PAK1IP1, PALD1, PAM16, PAPSS1, PARK7, PARL, PARP1, PBK, PBX3, PCNA, PDAP1, PDCD4, PDCD5, PDE4D, PDE7B, PDGFB, PDHA2, PDHB, PDIA3, PDIA4, PDIA5, PDIA6, PEBP1, PEX10, PFDN2, PFDN4, PFDN5, PFDN6, PGK2, PGRMC2, PHB1, PHB2, PHF10, PHF5A, PHKG1, PHPT1, PHTF2, PI4K2B, PIGBOS1, PIGF, PIGX, PIM1, PIN1, PIN4, PITHD1, PITPNB, PITPNM3, PLK1, PLK4, PLP2, PLRG1, PMM2, PNO1, PNRC2, POLB, POLE2, POLE3, POLE4, POLR1D, POLR1E, POLR1F, POLR2B, POLR2E, POLR2F, POLR2H, POLR2I, POLR2L, POMP, POP5, POU2AF1, PPA1, PPAT, PPCS, PPIA, PPIB, PPID, PPIF, PPIG, PPIH, PPIL1, PPP1CA, PPP1R2, PRC1, PRDM1, PRDX3, PRDX4, PREB, PRELID1, PRMT5, PRODH, PRPF38A, PRR18, PSMA1, PSMA2, PSMA3, PSMA4, PSMA5, PSMA7, PSMB1, PSMB2, PSMB3, PSMB4, PSMB5, PSMB7, PSMC1, PSMC2, PSMC3, PSMC5, PSMC6, PSMD10, PSMD12, PSMD13, PSMD3, PSMD4, PSMD6, PSMD7, PSMD8, PSMD9, PSME3, PSME3IP1, PSMG4, PSPH, PTGES3, PTMA, PTP4A2, PTPMT1, PTPN11, PTPN21, PTPRJ, PTRH2, PTTG2, PUM3, PYCR1, R3HCC1, RAB39B, RAB43, RAB8A, RABIF, RACGAP1, RACK1, RAD18, RAD23A, RAD51, RAD51AP1, RAMAC, RAN, RANBP1, RARS1, RBBP4, RBBP6, RBIS, RBM19, RBM3, RBM34, RBM8A, RBMXL3, RBX1, RCHY1, RCL1, RCN2, RDX, REEP5, RER1, REXO1, REXO2, REXO4, RFC2, RFC3, RFC4, RFC5, RFX3, RGCC, RHOQ, RIDA, RNASEK, RNF223, ROMO1, RPA2, RPA3, RPF2, RPL10A, RPL11, RPL12, RPL13, RPL14, RPL15, RPL17, RPL18A, RPL19, RPL21, RPL22, RPL22L1, RPL23, RPL24, RPL26L1, RPL27, RPL27A, RPL29, RPL3, RPL30, RPL31, RPL32, RPL34, RPL35, RPL35A, RPL36, RPL36AL, RPL37, RPL37A, RPL38, RPL39L, RPL4, RPL5, RPL6, RPL7, RPL7A, RPL7L1, RPL8, RPL9, RPLP0, RPLP1, RPLP2, RPN1, RPN2, RPS10, RPS11, RPS12, RPS13, RPS14, RPS15, RPS15A, RPS16, RPS17, RPS2, RPS20, RPS21, RPS23, RPS24, RPS26, RPS27A, RPS27L, RPS28, RPS29, RPS3, RPS3A, RPS4Y1, RPS6, RPS7, RPS8, RPSA2, RRBP1, RRM1, RRM2, RRP15, RRP1B, RRP7A, RRS1, RSL1D1, RSL24D1, RTRAF, RUVBL1, RWDD1, RWDD4, SAMM50, SAP30, SAR1B, SARS1, SASS6, SBDS, SCCPDH, SCFD1, SCFD2, SDF2, SDF2L1, SDHAF2, SDHAF4, SDHC, SDHD, SEC11A, SEC11C, SEC13, SEC22A, SEC22B, SEC23B, SEC24D, SEC31A, SEC61A1, SEC61B, SEC61G, SEC62, SEC63, SEL1L, SEL1L3, SELENOF, SELENOK, SELENOM, SELENOS, SELENOT, SELENOW, SEPHS1, SEPTIN2, SEPTIN6, SERBP1, SERF1B, SERF2, SERP1, SET, SF3B5, SGMS2, SGO1, SH2D6, SHCBP1, SIKE1, SIL1, SKA2, SKIC8, SLC19A1, SLC23A1, SLC25A14, SLC25A28, SLC25A3, SLC25A32, SLC25A4, SLC25A5, SLC30A7, SLC33A1, SLC35B1, SLC35E3, SLC37A4, SLC5A6, SLC66A3, SLC7A5, SLIRP, SMAD1, SMARCA1, SMARCB1, SMARCE1, SMC2, SMC3, SMC4, SMDT1, SMIM20, SMIM7, SNAPC5, SNF8, SNRNP27, SNRNP40, SNRPA1, SNRPB2, SNRPD1, SNRPD2, SNRPD3, SNRPE, SNRPF, SNRPN, SNX17, SOD1, SOD2, SP3, SPATA7, SPC25, SPCS1, SPCS3, SPDL1, SPTY2D1, SRM, SRP14, SRP19, SRP54, SRP68, SRP72, SRP9, SRPRA, SRPRB, SRSF1, SRSF10, SRSF3, SRSF5, SSB, SSBP1, SSNA1, SSR1, SSR2, SSR3, SSRP1, ST3GAL1, ST6GALNAC4, ST7, STAMBPL1, STMN1, STMP1, STOML2, STT3A, STT3B, SUCLG1, SUMO1, SUMO2, SUMO3, SUPT4H1, SURF4, SURF6, SWI5, TAF13, TARS1, TBCA, TBL2, TCEA1, TCF3, TCOF1, TCP1, TDG, TEDC1, TENT5C, TERF1, TEX14, TFAM, TFDP2, THOC7, THUMPD3, THYN1, TICRR, TIMCC, TIMM10, TIMM13, TIMM17B, TIMM22, TIMM23B, TIMM8A, TK1, TM2D2, TM9SF2, TM9SF3, TMA16, TMCO1, TMED10, TMED2, TMED3, TMED5, TMED7, TMEM101, TMEM126A, TMEM141, TMEM14C, TMEM18, TMEM208, TMEM214, TMEM242, TMEM258, TMEM263, TMEM43, TMEM50A, TMEM60, TMEM87A, TMEM97, TMF1, TMPO, TMUB1, TNFRSF13B, TOMM20, TOMM22, TOMM40L, TOMM5, TOMM6, TOMM7, TOP2A, TP63, TPI1, TPRKB, TPT1, TPX2, TRABD, TRAM1L1, TRAPPC4, TRMT10A, TRMT10C, TRNT1, TSLIG3A, TSN, TSPAN5, TSR3, TTC32, TTK, TTLL13, TUBB4B, TVP23B, TXN, TXNDC11, TXNDC12, TXNDC5, TXNL1, TXNL4A, TYMS, TYSND1, TYW3, UAP1L1, UBA5, UBA52, UBB, UBE2G1, UBE2J1, UBE2J2, UBE2N, UBE2O, UBE2Q1, UBE2T, UBE2U, UBE2V1, UBFD1, UBL5, UBXN4, UCHL3, UCHL5, UEVLD, UFC1, UFL1, UFM1, UGDH, UGGT1, UHRF1, UPF3B, UQCC5, UQCR10, UQCR11, UQCRB, UQCRC1, UQCRC2, UQCRFS1, UQCRHL, UQCRQ, URM1, USP1, USP10, USP14, UTP11, UTP15, UTP18, UTP3, VAV2, VDAC2, VKORC1L1, VPS37B, VPS72, WARS1, WDR12, WDR3, WDR36, WDR43, WDR5B, WDR77, XBP1, XPOT, YARS2, YBX1, YBX3, YIF1B, YIPF5, YIPF6, YRDC, YWHAE, ZBTB35, ZBTB38, ZC3H15, ZCCHC24, ZDHHC6, ZMAT5, ZNF706, ZNG1A, ZNHIT3, ZNRF1, ZRANB2, ZRANB3

Column: mmc2.xlsx-Cluster_11-Unnamed_1
Genes (261): ABCB10, ADA, ADD1, ADD2, ADNP2, AFG3L2, AGO2, AGPAT2, AK2, ANK1, API5, ATE1, ATG2A, ATP6V0E1, ATP9B, BAG5, BDP1, BLCAP, BNIP3L, BOD1L1, BRD1, CA13, CA2, CAT, CCNDBP1, CCNL1, CD59, CD99, CDC37, CDC40, CDC5L, CDS2, CHCHD7, CHD2, CHTOP, CLK4, CMTR1, CNBP, CNOT6L, CPOX, CREBRF, CREG1, CWC15, CYB5A, DCAF5, DCUN1D2, DDX46, DMTN, DNAJB6, DYRK3, EIF1B, EIF2AK2, EIF4E, EIF4EBP1, EIF4G3, ELL2, ENTPD1, ENTPD5, EPAS1, EPB41, EPB42, ERAL1, FAM117A, FAM177A1, FARS2, FBXO3, FBXW2, FMR1, FOXJ3, FOXN3, FRRS1, FRYL, FTH1, FXR1, GBF1, GLRX5, GNB4, GPCPD1, GPR155, GPX1, GSTA4, GSTO2, GTF2A1, H1-0, H3-5, HAGH, HBA1, HBE1, HBP1, HBS1L, HDGF, HERC1, HERC2, HMBS, HS6ST1, HYCC1, IFI27L2, IFI6, IFNAR2, ING5, IP6K2, IPMK, IRF2, IRS4, ISCA1, ITFG1, ITM2A, ITM2B, ITPKA, JADE1, JAKMIP1, JAZF1, KBTBD8, KIAA0232, KLF3, LARP1B, LATS1, LEMD2, LMO2, LRP3, LSM14A, LUC7L3, LYRM4, MACF1, MAFK, MAN1B1, MAP3K7, MAPDA, MCTS1, MED14, MED9, MFSD2B, MGA, MGST3, MINDY3, MKNK2, MOB2, MOB3A, MRPS26, MTMR3, NCOA4, NFE2, NFE2L2, NFIA, NFS1, NIFK, NKAPL, NKTR, NSD3, NT5C3A, OPA1, OSBPL1A, OSBPL8, OTUD1, PAPOLB, PAXBP1, PBX1, PCMTD1, PDE10A, PDE8A, PHOSPHO1, PIP5K1B, PLEKHA3, PM20D2, PNISR, PON1, PPM1B, PPOX, PPP1R36, PRDX3, PRPSAP1, PSMC3, PSMD4, R3HDM4, RABGAP1L, RALGAPB, RANBP10, RBIS, RBM10, RBM24, RBM33, RBM38, REEP1, REEP3, RETREG3, RHAG, RHCE, RHOT1, RIPOR3, RNF38, RSRP1, RTF1, RUNDC3A, SCAF8, SDE2, SEMA3D, SKP1, SLC16A10, SLC25A16, SLC25A37, SLC29A1, SLC43A3, SLC4A1, SLC7A7, SNW1, SOX6, SPCS1, SPTAN1, SPTB, SRF, SRSF5, SSBP3, SSU72, ST6GAL2, STAG2, STK26, STRBP, SUMO1, SUN1, SYNM, TAF4B, TAL1, TARDBP, TCF25, TCP11X2, TFDP1, TFRC, TIAL1, TMEM131L, TMEM14C, TMEM183A, TMEM184B, TMOD4, TNRC6B, TOB1, TPR, TPT1, TRDMT1, TRIM59, TSC1, TSPAN5, TSPO2, TTC31, TUBB1, TXLNA, UBE2G1, UBE2J2, UBE2R2, UBR1, UBR2, ULK1, UROD, VASH1, VCPIP1, VPS35L, WBP4, YBX3, YY2, ZC3H11A, ZFC3H1, ZMAT2

Column: mmc2.xlsx-Cluster_12-Unnamed_1
Genes (844): ABCC1, ABCG1, ABHD17B, ABHD2, ABHD6, ABRACL, ABTB3, ACAP2, ACKR2, ACOD1, ACOT9, ACOX1, ACSL1, ACSS2, ACTN1, ACVR2A, ADAM8, ADARB1, ADGB, ADIPOR2, ADORA2B, AGFG1, AGTRAP, AKAP13, ALAS1, ALCAM, ALDH1A3, ALDOC, ALOX5AP, ALS2CL, AMOT, ANGPTL4, ANKRD13A, ANKRD9, ANO5, ANTXR2, ANXA1, ANXA11, ANXA2, ANXA5, ANXA7, AP2A2, AP2B1, AP2M1, APLP2, APPL1, AREG, ARF6, ARFGEF1, ARHGAP29, ARHGAP31, ARHGAP45, ARHGAP6, ARID5A, ARID5B, ARIH2, ARL4C, ARL6IP5, ARL8B, ARPC3, ARRB1, ARRDC2, ARRDC3, ARRDC4, ASAP1, ASS1, ATF3, ATF7IP, ATP11A, ATP1A1, ATP2A2, ATP6AP2, ATP6V0C, ATP6V0D2, ATP6V0E1, ATP6V1A, ATP6V1B2, ATP6V1C2, ATP6V1E1, ATP6V1H, ATP8B4, ATXN1, AUH, B3GNT5, B4GALT6, BACH1, BAG3, BAIAP2L1, BANK1, BASP1, BCAR3, BCL2A1, BHLHE40, BIRC2, BLCAP, BMAL2, BMP2K, BNIP3L, BORCS6, BSG, BST1, BTG2, BTN1A1, BZW2, C1orf116, C2orf42, C3, CA2, CA9, CAB39, CALM1, CAP1, CAPG, CAPN11, CAPN3, CARHSP1, CAST, CCL17, CCL4, CCR2, CCR5, CD164, CD1C, CD300LG, CD44, CD48, CD59, CD63, CD81, CD99, CDC34, CDC42EP4, CDCP1, CDH1, CDH2, CDK17, CDK5RAP1, CDK6, CDKN1A, CDKN1B, CDYL2, CEBPA, CEBPB, CENPU, CERT1, CHD7, CHKA, CHN2, CHP1, CHST13, CISD2, CISH, CKB, CLIC2, CLIC4, CLOCK, CLPX, CLTA, CLTC, CLU, CMKLR1, CMPK2, CNN2, CNOT12, COQ8A, CPNE8, CRADD, CREB3, CREB5, CREM, CSF1, CSF1R, CSF2RA, CSF3R, CSNK1E, CSRNP1, CSTA, CSTB, CTNNB1, CTNND1, CTSA, CTSB, CTSC, CTSS, CTSV, CUX1, CX3CL1, CYBA, CYBB, CYP3A4, CYP3A5, CYP7B1, CYSTM1, DAB2, DAZAP2, DBNDD2, DCSTAMP, DDIT4, DENND1A, DENND4A, DENND4C, DET1, DGKH, DIAPH2, DIO2, DMXL2, DNAJB1, DNAJC13, DNM1, DOCK11, DOP1B, DPEP2, DTX2, DUSP1, DUSP7, EAF1, EAF2, ECM1, EEIG2, EFHD1, EFNA5, EGLN3, EGR1, EHD4, EIF2B3, ELK3, ELL, ELMO3, EMILIN2, EMP1, ENAH, ENO1, EPB41L3, EPHX3, EPN2, EPSTI1, ERC1, ERO1A, ETS2, EVI2A, F10, F13A1, F3, F5, FABP3, FAM13A, FANCA, FAP, FBXL5, FBXO11, FCER1G, FERMT1, FERMT3, FGD6, FGF2, FGR, FIG4, FLNB, FLVCR2, FMN1, FMNL1, FN1, FNBP1L, FNDC3A, FNDC3B, FOS, FOSL2, FOXG1, FOXK1, FRY, FTH1, FURIN, FUT8, FYN, G0S2, GAB1, GABARAPL1, GADD45B, GAPDH, GAPVD1, GAS7, GBE1, GCG, GCH1, GCNT4, GDA, GDPD5, GFOD1, GGA1, GINM1, GK5, GLRX, GLTP, GNAI2, GNAI3, GNS, GOLGA4, GPAT3, GPI, GPR137B, GPR146, GPRIN3, GPSM1, GPX1, GPX4, GRAMD4, GRB10, GRB2, GREB1L, GRK4, GSN, GUSB, GYG1, HAPSTR1, HBEGF, HDAC7, HDIP1, HEPH, HEPHL1, HERC3, HES1, HHEX, HIF1A, HIPK2, HIVEP3, HK1, HK2, HLX, HOMER1, HOOK1, HOPX, HPGDS, HRAS, HSPA5, HSPB9, HTR2A, HTRA1, ID2, IFI27L2, IFIT5, IFITM5, IFNAR1, IFNAR2, IFNGR2, IFRD1, IGF1R, IGSF1, IGSF3, IKBKE, IL10RA, IL10RB, IL13RA1, IL18, IL1B, IL1R1, IL1R2, IL1RAP, IL2RG, IL4I1, IL6, IMPA2, INF2, INHBA, INPP4A, INTS14, IQGAP2, IQGAP3, IRAK2, IRF2BP2, ITCH, ITGA1, ITGA4, ITGAV, ITGB1, ITGB2, ITGB3, ITGB5, ITSN2, JAK2, JARID2, JMJD1C, JUN, JUND, KANSL1L, KAT2B, KBTBD8, KCTD20, KDM2A, KDM5B, KIAA0040, KIAA0930, KIAA1217, KIAA1671, KLF10, KLF2, KLF4, KLF5, KLF6, KLHL5, KSR1, KTN1, LAMP1, LASP1, LCP2, LDHA, LFNG, LGALS3, LGALS8, LGMN, LHFPL2, LIMK1, LIMS2, LIPG, LMNB1, LMNB2, LOC102724197, LONRF3, LPGAT1, LPP, LRCH2, LRP1, LRP5, LRRC15, LTA4H, LY6E, LY75, LYN, MAFB, MAFF, MAML2, MAMLD1, MANBA, MAP3K20, MAP3K21, MAP3K5, MAP3K6, MAP4K4, MAPK11, MAPK4, MAPKAPK2, MATK, MB21D2, MCL1, MCTP2, MCUB, MDFIC, MDM2, MED15, METTL6, MFSD12, MGAT4C, MGAT5, MGAT5B, MGST1, MID1IP1, MIER1, MIF, MITF, MMP7, MMP9, MON2, MPPE1, MS4A4A, MSC, MST1, MTMR2, MTUS1, MX1, MXD1, MXD4, MYO1E, MYO1F, MYO5A, MYO9A, MYOF, NABP1, NADK, NAGA, NARF, NAV3, NCF2, NCKAP1L, NCOR2, NDEL1, NDRG1, NEBL, NEDD4L, NEDD9, NEK6, NFE2L2, NFIL3, NFKB1, NFKBIA, NFKBIZ, NHSL1, NIBAN2, NMRK1, NOS2, NPTN, NR1D2, NRARP, NRP2, NSMCE2, NT5C1B, NUCB2, NUMB, NUP188, OASL, OAZ1, OCSTAMP, OGA, OGFRL1, OMG, OSBPL5, OTUD1, P4HA1, PACSIN2, PARP8, PARVB, PCDHGC3, PCNX1, PCYOX1, PDCD1, PDE10A, PDE4B, PDE8A, PDGFA, PDLIM5, PDXK, PECAM1, PEDS1, PER2, PFKFB4, PFKP, PFN2, PGAM1, PGD, PGK2, PGM1, PGS1, PHACTR3, PHLPP1, PID1, PIEZO1, PIK3C2A, PIK3CB, PIK3R5, PIM3, PITPNA, PKLR, PLA2G4A, PLA2R1, PLBD2, PLEK, PLEKHB2, PLEKHM3, PLEKHO1, PLEKHO2, PLIN2, PLOD1, PLP2, PLS3, PLSCR1, PLXNB2, PLXND1, PMEPA1, PNPLA4, PNPLA8, PNRC1, POR, PPARD, PPM1H, PPP1R3B, PRDM1, PRDX1, PRDX6, PRKCD, PRKCQ, PRNP, PROX1, PRR5, PSIP1, PTGDR, PTGS2, PTPN1, PTPN2, PTPRC, PTPRK, PXDC1, PXN, QPCT, RAB11A, RAB11FIP5, RAB14, RAB1B, RAB30, RAB32, RAB3C, RAB5C, RAG1, RALB, RAP1B, RAP2C, RAPGEF1, RAPH1, RARA, RASAL2, RASGEF1B, RASGRP1, RASSF1, RASSF2, RASSF3, RBMS1, RBPJ, RBPMS, RCOR1, REL, RFTN2, RGS1, RGS14, RGS2, RHOC, RHOQ, RIMBP2, RIPK2, RNASE6, RNASEK, RNASET2, RNF11, RNF111, RNF13, RNF130, RNF19A, RNF19B, RNF24, RNF34, RNFT1, RNGTT, RNH1, RNPEP, RP2, RRBP1, RSAD2, RUNX1, RXRA, RYBP, S100A10, S100A11, S100A12, S100A6, SAMD4A, SAT1, SCAMP1, SCD, SDC4, SDCBP, SEC14L1, SEMA3C, SEPTIN11, SEPTIN14, SEPTIN5, SERINC5, SERPING1, SERTAD2, SESN2, SETD5, SGK1, SH3BP2, SH3BP4, SH3PXD2B, SHC1, SHISA5, SHTN1, SIRT5, SKI, SLC12A4, SLC12A5, SLC16A3, SLC25A24, SLC2A14, SLC2A5, SLC2A6, SLC31A2, SLC35B2, SLC35D4, SLC35E3, SLC37A1, SLC44A3, SLC7A3, SLC7A7, SLC9A1, SLC9A5, SMAD7, SMAP2, SMOX, SNAP23, SNAP91, SNX10, SNX2, SNX24, SNX5, SOCS1, SOCS2, SOCS3, SP1, SP4, SPHK1, SPI1, SPIRE2, SPRED1, SPRED2, SPSB1, SPTLC1, SQSTM1, SRGN, ST14, STAB1, STAM2, STAT1, STK10, STK17A, STK40, STOM, STX11, STX2, STXBP5, STXBP6, SUCNR1, SULT1E1, SUSD1, SUSD3, SYDE2, SYNE3, SYNGR2, TAAR1, TAB3, TACC3, TAF9, TALDO1, TAP1, TAPBP, TAPT1, TASL, TAX1BP1, TAX1BP3, TBC1D15, TBC1D7, TBL1XR1, TCIRG1, TENT2, TET2, TFEC, TFRC, TGFA, TGFBR1, TGIF1, TGM4, TIAM1, TIAM2, TIMP2, TIPARP, TKTL1, TLE4, TLN2, TLR4, TM9SF2, TMEM170B, TMEM243, TMTC2, TNFAIP3, TNFRSF11A, TNFRSF1B, TNIP1, TNIP2, TNIP3, TNS1, TPI1, TPM3, TPST1, TRAK1, TRANK1, TRIB1, TRIO, TRPS1, TSC22D1, TSC22D4, TSPO, TSTD1, TTC39B, TTC7A, TUBA1A, TUBB2B, TUBB3, TUBB4B, TWF2, TXN, TXNRD1, UBALD1, UBASH3B, UBE2D3, UBE2F, UBE2Q2, UBE2W, UBE3C, UBXN4, UGP2, UPP1, USP18, USP25, UST, VAV3, VCAN, VCL, VDAC1, VDR, VGLL4, VIM, VLDLR, VMA21, VMP1, VPS26A, VSIG4, WASF3, WDR45B, WDR7, WDSUB1, WFDC1, WSB1, XPR1, YTHDF2, ZBTB21, ZDHHC14, ZDHHC20, ZDHHC3, ZDHHC7, ZEB2, ZFAND3, ZFP36L1, ZFYVE9, ZMIZ2, ZNF395, ZNFX1, ZSWIM6, ZYX

Column: mmc2.xlsx-Cluster_13-Unnamed_1
Genes (1196): A4GALT, AAK1, ABCB8, ABCD3, ABHD4, ABI2, ABI3BP, ABL1, ABLIM1, ABLIM2, ACADL, ACADSB, ACAT1, ACKR3, ACLY, ACTG1, ACVR2A, ADA, ADAM23, ADAM28, ADAM9, ADAMTS12, ADAMTS15, ADAMTS2, ADAMTS5, ADAMTSL3, ADCY6, ADD3, ADGRA1, ADGRL2, ADI1, ADNP, AEBP1, AFAP1, AFDN, AGPAT5, AGPS, AGRN, AHDC1, AHI1, AIDA, AIG1, AK3, AKAP12, AKR1B10, AKT3, ALAD, ALDH1A3, ALDH2, AMOT, AMOTL2, ANGPTL2, ANK2, ANK3, ANKLE2, ANKRD13D, ANKRD39, ANKS6, ANO6, ANPEP, ANTKMT, ANTXR1, ANXA1, ANXA2, ANXA5, AP1S3, AP3S2, APBB2, APOA1, APP, AR, ARFIP2, ARHGAP21, ARHGAP24, ARHGAP42, ARHGAP5, ARHGEF10, ARHGEF26, ARL1, ARL13B, ARL14EP, ARL5B, ARL6IP4, ARPP19, ASAP3, ASB1, ATP11A, ATP11B, ATP12A, ATP2B4, ATP2C1, ATP5MC1, ATP5ME, ATP5MF, ATP5PD, ATP5PO, ATP6V0A2, ATRNL1, AUTS2, AVPI1, AXIN1, BAAT, BACE2, BAIAP2L1, BARX2, BBIP1, BCAR1, BCKDHB, BCL2L13, BCL9, BEAN1, BICC1, BIN1, BLCAP, BLOC1S1, BMAL2, BMP7, BMPR1A, BNC2, BOC, BZW1, C11orf16, C1R, C1S, CA5B, CAB39L, CACHD1, CACNA2D1, CADM3, CADPS2, CALD1, CAMTA1, CANX, CAPN6, CARMIL1, CASD1, CASP1, CAST, CASTOR2, CAT, CAV1, CAV2, CAVIN1, CBR3, CBX1, CCDC149, CCDC34, CCDC80, CCDC85C, CCDC91, CCN1, CCND2, CCSER1, CD151, CD59, CD81, CD9, CD99, CDC26, CDC42BPA, CDC42BPB, CDC42EP1, CDCP1, CDH1, CDH11, CDH3, CDIN1, CDK14, CDKL5, CDO1, CEBPG, CELSR1, CEP170B, CFD, CFL2, CGNL1, CHCHD10, CHKA, CHN1, CHP1, CHST14, CHST6, CHURC1, CIB1, CIDEA, CISD1, CKAP4, CLDN1, CLDN18, CLDN3, CLIC3, CLIC4, CLMN, CLSTN2, CLU, CMC1, CMKLR2, CNBP, CNN3, CNOT12, CNPY3, CNTNAP2, COBL, COBLL1, COL16A1, COL1A1, COL1A2, COL3A1, COL4A1, COL4A2, COL5A1, COL6A1, COL6A2, COL6A3, COMMD4, COPG1, COX14, COX6C, COX7C, COXFA4, CP, CPEB4, CPNE3, CREB3L1, CRIP1, CRIP2, CRISPLD2, CRLF1, CRY2, CRYL1, CSDE1, CST3, CSTB, CTDSPL, CTNNA1, CTNNB1, CTSD, CTSK, CTTN, CTTNBP2, CXCL12, CYB5B, CYBRD1, CYGB, CYP2D6, CYTH3, DAAM2, DAD1, DAG1, DAP, DBI, DBNDD2, DCBLD2, DCN, DDIT4, DDOST, DDR1, DDTL, DDX1, DDX60, DENND2A, DENND2B, DERL1, DHRS3, DHRS4, DHX37, DIP2C, DISP1, DLC1, DLD, DLG2, DLG5, DLGAP4, DMD, DMXL2, DNAJC10, DNMBP, DOCK1, DOK6, DPAGT1, DPYD, DPYSL2, DPYSL3, DSG2, DSP, DST, DUSP6, DYNC1I2, DYNC2H1, DYNLT3, EBF1, EBF3, ECH1, ECHS1, ECM1, ECM2, ECRG4, EDF1, EEA1, EEF1A1, EEF1B2, EFEMP1, EFNA5, EFNB1, EGFR, EGLN1, EHBP1, EHD2, EHD3, EIF1AX, EIF3J, EIF4EBP1, EIF4H, ELF3, ELK3, ELN, ELOVL6, EMC2, EMILIN2, EML1, EML4, EMP2, ENOX1, EPB41L4A, EPB41L4B, EPB41L5, EPCAM, EPDR1, EPHB3, EPRS1, EPS8, EPS8L2, ERC1, ERGIC3, ERI3, ERLIN2, ERN2, ESRP2, ESRRG, ESYT1, EVA1C, EYA2, EZR, FAHD2A, FAIM, FAM110B, FAM133B, FAM177A1, FAM20A, FAM20C, FAM219A, FAM3C, FAM43A, FANCD2, FAR2, FARP1, FASN, FAT1, FBLN1, FBLN2, FBLN5, FBN1, FBXL7, FERMT2, FEZ2, FGF7, FGFR2, FGFR3, FGFRL1, FHL3, FHL5, FHOD3, FIGN, FILIP1L, FKBP10, FKBP11, FKBP1A, FKBP3, FKBP7, FKBP9, FLOT2, FLRT2, FMN1, FMO3, FNBP1L, FNDC1, FOLH1, FOXP2, FOXP4, FRMD4B, FRMPD4, FSTL1, FUBP3, FYCO1, FZD1, FZD4, GABARAPL2, GADD45A, GALNT18, GALNT2, GARRE1, GAS1, GATA6, GCDH, GCSH, GDPD5, GFPT1, GFPT2, GLG1, GLI2, GLI3, GLO1, GLUL, GM2A, GMDS, GNA11, GNG12, GOLGB1, GOLIM4, GOLM2, GOLPH3L, GPC1, GPC4, GPC5, GPX3, GPX4, GRAMD1C, GREB1L, GSN, GSR, GSTA2, GSTM3, GTF3C1, GTPBP4, GULP1, GXYLT2, H1-10, H3-5, HACD2, HACD3, HADHA, HADHB, HAS2, HDLBP, HECW2, HHLA2, HIBADH, HIC1, HIC2, HID1, HIVEP2, HLCS, HLF, HMBOX1, HNRNPR, HP1BP3, HPGDS, HPX, HSCB, HSD17B12, HSPB1, HSPB8, HSPE1, HTATSF1, HTRA3, HYPK, ICA1, ID4, IFI27L2, IFI6, IFITM5, IFT20, IFT54, IFT57, IGF2BP2, IGFBP3, IGFBP4, IGFBP5, IGFBP7, IKBIP, IL13RA1, IL17RC, IL1R1, ILF2, INCENP, INSIG2, IPO7, IQSEC1, IRS1, IRX1, IRX2, ISCU, ITGB1BP1, ITM2B, JAG2, JAZF1, JPH1, JUP, KALRN, KANK3, KANK4, KCNK7, KDELR2, KHDRBS3, KIAA1328, KIAA1549, KIF21A, KIF26B, KIF5B, KIFAP3, KITLG, KLF12, KLF15, KLF4, KLF5, KLHL29, KRT18, KRT24, KRT7, LAMA4, LAMA5, LAMB1, LAMC1, LAMP3, LARS1, LASP1, LATS2, LDHB, LEPROT, LGR4, LIFR, LIMA1, LLGL2, LMAN2, LMNB2, LMO4, LMO7, LONRF2, LOX, LOXL1, LPAR1, LPAR2, LPCAT1, LRIG1, LRP6, LRRN4, LSAMP, LSM6, LTBP1, LUC7L3, LUM, LURAP1L, LY6E, LYAR, LYG2, LYZ, MAEA, MAF, MAGI1, MAGI2, MAGI3, MAML3, MAP1A, MAP1B, MAP2, MAP2K1, MAP3K20, MAP4K4, MAP7, MAPKAPK3, MAPKBP1, MBNL2, MCFD2, MCRIP2, ME3, MEAF6, MECOM, MED13L, MEIS1, MEIS2, MET, METRNL, MFAP5, MFGE8, MGP, MGRN1, MICAL2, MICAL3, MICU3, MID1, MID1IP1, MIF, MINDY1, MIPOL1, MLEC, MLF1, MMEL1, MMP15, MMP16, MMP2, MMP23B, MMP24, MN1, MNAT1, MND1, MOCS2, MPPED2, MPRIP, MRC2, MRPL12, MRPL40, MRPL57, MRPS12, MRPS15, MRPS21, MT-CO2, MT-CO3, MT-CYB, MT-ND1, MT-ND2, MT-ND3, MT-ND4, MT-ND4L, MT-ND5, MT-ND6, MT3, MT4, MTARC1, MTHFD1L, MTUS1, MXRA8, MYH10, MYL9, MYO1C, MYO6, NAALADL2, NANOS1, NAP1L1, NAPG, NARS1, NAV2, NBEA, NBEAL1, NBL1, NBR1, NCALD, NCKAP1, NDRG1, NDUFA13, NDUFA8, NDUFB2, NDUFV1, NDUFV3, NECTIN1, NEO1, NF2, NFAT5, NFIA, NFIB, NFIC, NFIX, NFX1, NGLY1, NHERF2, NHS, NHSL1, NHSL3, NIBAN2, NID1, NIPSNAP2, NKTR, NKX2-1, NKX2-8, NOVA1, NPAS3, NPAT, NPDC1, NPHP3, NPM1, NR2F1, NR2F2, NR2F6, NR3C2, NREP, NRIP1, NRP1, NSD2, NTNG1, NUBPL, NUCB2, NUCKS1, NXN, OGN, OLFM3, OLFML2B, OLFML3, OSBPL5, OSMR, OTUD6A, OXR1, P3H1, P4HA2, P4HB, PA2G4, PAICS, PAIP1, PAK1, PALLD, PALS1, PAM, PAPSS2, PARD3, PARD3B, PARVA, PATJ, PAWR, PBX1, PBX3, PCBP4, PCDH15, PCDH19, PCDHGC3, PCGF3, PCM1, PDAP1, PDCD4, PDE10A, PDE1A, PDE3A, PDE4DIP, PDE6D, PDE7B, PDGFRA, PDHB, PDIA3, PDIA4, PDIA5, PDLIM1, PDPN, PDXK, PDZRN3, PEAK1, PEBP1, PEBP4, PEX2, PFDN5, PFN2, PGAM5, PGCKA1, PGRMC1, PHF14, PHLDA1, PHLDA2, PHLDB2, PI4KA, PIEZO2, PIGBOS1, PIGR, PIK3CA, PIN4, PINK1, PKD1, PKD2, PKP4, PLAC9, PLAGL1, PLAT, PLBD2, PLCB1, PLCB4, PLCD1, PLCH2, PLEKHA5, PLEKHA7, PLEKHG1, PLEKHG4, PLEKHH2, PLEKHM3, PLEKHS1, PLIN4, PLOD2, PLPP1, PLPP2, PLPP3, PLS3, PLXDC2, PM20D2, PMEPA1, PMP22, POLR2L, POSTN, PPDPF, PPFIBP1, PPFIBP2, PPIA, PPIC, PPIP5K2, PPL, PPP1CB, PPP1R12B, PRDM5, PRDX3, PRDX6, PRELP, PRICKLE1, PRICKLE2, PRKCA, PRKCI, PRKD1, PRKG1, PRMT1, PROS1, PRPF19, PRR16, PRRG1, PRSS23, PSCA, PTK7, PTPN13, PTPN14, PTPN21, PTPN3, PTPRD, PTPRF, PTPRG, PTPRK, PTPRM, PXDN, QSOX1, RAB11B, RAB11FIP2, RAB3GAP1, RAB3GAP2, RAD23B, RAI2, RALA, RALGPS1, RANBP17, RAPGEF5, RAPH1, RARB, RARRES1, RARRES2, RARS1, RASSF8, RBBP8, RBFOX2, RBM3, RBM33, RBMS1, RBMS3, RBPMS, RCAN3, RCN1, RDH10, RDX, RECK, REEP3, REEP5, REPS2, RGL1, RGMA, RHOA, RHPN2, RIF1, RIMKLB, RIPOR3, RND3, RNF145, RNF149, RNF43, RNF7, ROBO1, ROCK2, ROMO1, ROR1, RORA, RPGR, RPIA, RPL10A, RPL12, RPL14, RPL17, RPL22, RPL22L1, RPL27, RPL29, RPL32, RPL35, RPL35A, RPL36, RPL38, RPL4, RPL5, RPL6, RPL7, RPLP0, RPLP2, RPN1, RPN2, RPRD1A, RPS10, RPS12, RPS16, RPS17, RPS21, RPS23, RPS26, RPS28, RPS29, RPS3A, RPS4Y1, RPS8, RRS1, RSPO3, RTF1, RUNX1T1, RUNX2, RXRA, S100A10, S100A11, S100A6, SAMD12, SAMD4A, SAMHD1, SBDS, SCCPDH, SCG2, SCOC, SDC2, SDCBP2, SDK1, SDR16C5, SEC23A, SEC24D, SEC61G, SELENBP1, SELENOF, SELENOM, SELENON, SELENOW, SEMA3D, SEMA4G, SEMA5A, SEMA6D, SERF1B, SERF2, SERINC3, SERINC5, SERP1, SERPINE2, SERPINF1, SERPING1, SERPINH1, SETBP1, SFTPA1, SFTPA2, SGCB, SGCD, SGMS2, SH3D19, SH3GL1, SH3RF1, SH3RF3, SHANK2, SHB, SHROOM2, SHROOM3, SIPA1L1, SLC11A2, SLC12A2, SLC16A2, SLC1A2, SLC22A31, SLC25A21, SLC2A8, SLC31A1, SLC38A1, SLC38A2, SLC39A13, SLC44A3, SLC4A4, SLIT2, SLIT3, SLMAP, SMAD1, SMAD3, SMAD5, SMARCD2, SMARCE1, SMIM14, SMIM20, SMS, SMURF2, SNRNP25, SNRPE, SNRPF, SNX17, SNX33, SNX4, SNX7, SOD1, SOD3, SORBS2, SORBS3, SORCS2, SOX4, SOX5, SOX6, SOX9, SPARC, SPATA13, SPATS2, SPATS2L, SPHKAP, SPICE1, SPINK5, SPINT1, SPON1, SPRY1, SPRY2, SPTBN1, SRA1, SRGAP1, SRP72, SRP9, SRPRA, SRSF5, SSBP2, SSBP4, SSR1, SSR3, ST3GAL1, STARD13, STEAP3, STK25, STT3A, STXBP6, SULF1, SULF2, SUN1, SURF4, SVBP, SVEP1, SYAP1, SYNE2, SYNM, SYTL2, TACC2, TAGLN2, TANC1, TAPT1, TAX1BP3, TBC1D4, TBCA, TBX3, TCP11X2, TEAD1, TENM4, TES, TF, TFDP2, TFPI2, TGFB2, TGFB3, TGFBR3, TGM2, THADA, THBS1, THOP1, THY1, TIMM10, TIMM13, TJP1, TJP2, TLCD1, TLL1, TMBIM1, TMED3, TMED7, TMEM132C, TMEM141, TMEM167A, TMEM184C, TMEM229B, TMEM231, TMEM237, TMEM243, TMEM245, TMEM248, TMEM254, TMEM263, TMEM41A, TMEM43, TMEM50A, TMEM59, TMEM79, TMOD3, TMTC3, TNFSF10, TNIP3, TNS3, TOMM6, TOX, TOX3, TP53BP2, TPCN2, TPD52, TPK1, TPM1, TPPP, TPPP3, TPRG1L, TPST1, TRABD2B, TRAM1L1, TRPC1, TRPM6, TSHZ2, TSHZ3, TSKU, TSLIG3A, TSPAN13, TSPAN3, TTLL13, TUBA1A, TUBB6, TUFT1, TULP4, TWF1, TWSG1, TXN, UAP1, UBA52, UBE2B, UGDH, UNC5C, UNC79, UPK1B, UQCR10, UQCR11, UQCRHL, USP54, UTP11, VAMP3, VAPB, VASN, VAV2, VILL, VIM, VIPR1, VTN, WASL, WBP1L, WDR43, WDR89, WFDC2, WLS, WNT5A, WSB1, WSB2, WTIP, WWC1, WWC2, WWC3, WWTR1, XBP1, XKR4, XRCC5, YAP1, YBX1, YBX3, YES1, YIF1B, YWHAB, YWHAE, YWHAH, ZBTB20, ZBTB32, ZC2HC1A, ZCCHC24, ZDHHC3, ZDHHC8, ZFHX4, ZFP36L2, ZFPM2, ZHX1, ZMIZ1, ZMYND11, ZNF385D, ZNF423, ZNF462, ZNF503, ZNF521, ZNF618, ZSWIM5
